Source: Rummagene, which extracts columns of genes from supplementary tables. Genes are given as human symbols even where the study used another organism, and not in the table's order.

Genes (558): CYP2E1 LTBP3 SPART WIPI1 IDS ANKRD55 NOD2 ECT2 NELL2 DSTN TCL1B JAML LAMA5 TMX4 NSMAF TMEM71 MDFIC SLC15A4 DHRS9 MCL1 TNFRSF14 RHOBTB3 NUAK1 TNFRSF25 CACNA1E NAA25 CFAP45 CAMTA1 UCP2 TAGLN2 ZMIZ1 JUN ARK2C JUND FYCO1 TSPAN18 ADAM23 CPVL ITM2C SREBF1 GBP1 POC5 BTLA PHACTR2 MORC2 SECTM1 RTP5 CYFIP2 LEPROTL1 DUSP18 RABGAP1L KDM2A KDSR RASGRF2 ALDH2 PMP22 HS3ST1 JCHAIN TAPBPL HRK TNFRSF17 NUMB RUBCNL SULF2 PLEKHB1 MX1 CUEDC1 MTX1 LRRFIP1 KLRB1 BAIAP3 ELOVL4 TIPARP TRAFD1 SCARF1 P2RY14 KCNH8 IL18RAP SLC29A1 ANG MEF2C RRM2 PPTC7 F12 OXER1 NR3C2 WDFY2 GALK1 EMP1 SMPD3 RAB20 TCF3 CCND2 AGAP1 TRANK1 MS4A7 C1QB S100A4 RGS2 EPHA1 ZFHX3 FBLN5 FCER2 CD22 EPSTI1 LAMC1 ISM1 FOSB ATF7IP PATJ TNFRSF13B MTSS1 TP53INP2 CTSA AGPAT4 BTN3A3 DOCK9 PRKCA MXD1 PHETA1 RELL1 BCL11B IFNLR1 GABARAPL1 CHCHD7 SNX2 AXIN2 STAT1 RORC PARM1 PIGB DYNC2I2 VCPIP1 WARS1 LDB2 KLHL14 LY6E GSN SLK CCR3 LOC124904411 LGALS12 SIGLEC16 CD83 LGALS1 TAGAP RIPK2 ANXA4 INKA2 BHLHE40 ZNF296 HAPLN3 TPGS2 SLC6A20 EBF1 GPR160 C12orf75 RPGR ABCG1 TMEM131L COL19A1 C4BPA SASH1 JMJD1C EPG5 RBBP8 FRMPD3 ITGA5 DENND2D PRSS23 RSBN1 TXK ETV7 TM9SF4 SETBP1 PARP14 CYP1B1 ANXA2 IQGAP2 PPP4R1 GPR162 RBM47 PDCD1LG2 COCH PMEPA1 NTN4 CYB561 PLCG1 PIK3R1 EPHX2 GRAMD1C ITK KRAS EMP3 CRACDL NEO1 CD99 IRF8 CALHM2 MCOLN3 CD55 KLF6 ZNF683 GALNT12 ICAM2 EZR TCTN1 TSPAN13 LGALS3BP SLC12A6 LTK NCAM1 ITGA4 DOCK10 NT5E GBP2 OTOF CCR2 TMEM200A ADAM28 RNF141 IL18BP FOS SYT17 SELENBP1 HECTD4 LMTK2 S100A10 CXCL10 IL7R FUZ MZB1 TUBA1A KLHL3 RAB11A MS4A6A PNOC LEF1 LDHB RHOB KCNJ15 SAMD9L IL2RB WSB2 COBLL1 INPP1 GZMH MAPRE3 TMEM51 KIF5C CCR1 GSAP POLA2 APCDD1 IL15RA INSIG1 DHRS3 NUB1 TMEM204 CD80 TIMM10 PARP9 TGIF1 STN1 CAPN12 MINDY1 UBASH3A WWP1 RGL4 PLD1 ANKRD28 TREM1 SORT1 YWHAQ RRP12 AUTS2 FBLN7 UBE2A MED25 DPYSL2 PSME2 TOX2 CACNA1I RNF144A OBSCN PTPN4 VSIG10 LMCD1 BANK1 BAIAP2 NHSL2 THBS3 CYTH3 DUSP22 PARP3 SH2D1B ANTXR2 ACAD10 MTMR10 TRIM8 TTC7A RIPOR2 VPS9D1 PNPLA6 B3GALT2 TBC1D4 PCED1B IFI44L CCDC116 BATF2 WHRN CXCR6 TOP2A XRN1 APOL2 BTN3A1 ARHGAP31 ATP2B1 APOL3 RASGEF1A LDLRAP1 ABCB1 RABAC1 FYB1 GUK1 FAR2 YDJC TMEM116 HIC2 SH3RF2 VCAN TCP11L2 IL18R1 UBE2L3 SERPINE2 MACF1 STXBP5 CD79B ARID5B DYSF GPR65 LRRC2 CASP1 FCGR2B CD58 FRAT1 SYNE2 PDLIM1 TRAK1 SLC16A10 VAMP5 CCRL2 SQOR CARNS1 DPP4 PDZK1IP1 ARHGEF40 DDIT4 SOX8 WDR19 APBA2 GALC WEE1 BCL2 TESPA1 CXCL9 MAPK14 INPP4B FANCA MLKL PBXIP1 TCF4 SRBD1 EXOC6 SH3GLB1 IQCN ZDHHC1 MYLIP PLAAT4 CCN3 CFH ANXA1 GZMK RCAN3 CD274 BCL11A EEIG2 MYBL1 SLC4A10 SEL1L3 SLC20A1 TMEM43 CPPED1 TBC1D9 PACSIN2 RALGDS STAT4 LAP3 CD6 IL1RAP GADD45B HIPK3 PTPRK SYTL2 ACTRT3 ICAM1 TCL1A TRIM59 LPCAT2 DNAJB5 GLB1L2 TSPAN2 KLF4 TTC21A SRC ZEB2 PSMB10 KARS1 IDO1 EHD1 LZTFL1 FAM216A SLC7A6 HVCN1 AGK IL11RA OXNAD1 DUSP3 CD46 MS4A1 TMEM171 SERPING1 VPREB3 POLD3 CYP2S1 SLC22A17 PHOSPHO1 AK5 IFI6 CD8A GPN3 RAB11FIP5 TBC1D2B NLRC5 EFHC1 TNFRSF13C SWAP70 CALHM6 ACP5 TEDC1 AKR1C3 CERKL SPATS2L CXCR5 ALPK1 LRIG1 AIM2 CR2 SERTAD2 AHNAK CDCA7 SCHIP1 UBE2L6 ZDHHC23 CCR5 SGCE TSC22D3 GGT5 CD7 PRSS35 SESN1 VPS37C GSDMD TUBB6 TBC1D31 ODC1 COLQ SQLE B4GALT4 DYNC1LI1 SLC31A2 TPPP3 CLC ZCCHC14 HBD PPM1F GBP5 RNGTT LMNA TRIM21 MSRB2 TMEM11 OSBPL10 NR4A2 DPYD CCDC85C HKDC1 LRRC34 CAB39 IPCEF1 SACM1L FAM171A1 UBE2E3 RAP2A SLC39A8 SFTPD GRB10 LAG3 CNTNAP3 YPEL1 IRF4 NFKB1 ATP2B4 RAPGEF2 IL12A SUSD3 DYRK1B ACVR1 TOP6BL SIGLEC6 POGLUT1 TMEM106B ADGRE5 VIM GIMAP5 UPP1 BLNK SFMBT1 FCRLA NR1H3 PSME1 HERC6 DHX34 CD79A MMP9 MCTP1 SLAMF1 CRIP1 POLB PPIL2 BLK PDE7B MAL TIMMDC1 VPS29 IL12RB2 HIPK2 CKB FCGR1A FAM241B IFT38 RMDN3 GRPEL2 SH2B3 FAM53B GAS7 RALGPS2 IRAG1
Column: 10038_2020_888_MOESM6_ESM.xlsx-All-Unnamed_8
Caption: deleterious. We identified several significant highly tissue-specific eQTL effects (FDR < 0.05) (Supplementary Table **S6**)  Supplementary Table 6

Genes (559): CD79B CYTH3 TPPP3 VIM IFI44L SQOR DNAJB5 ZCCHC14 ETV7 MACF1 LAP3 SASH1 KLF6 ITM2C CD7 MXD1 SH3RF2 SFMBT1 VAMP5 ANXA2 CCDC116 RMDN3 EPG5 DUSP18 GLB1L2 ITGA5 ANKRD28 SLC31A2 IL18RAP FOSB PMP22 DUSP3 CD6 CCR2 C12orf75 HECTD4 HAPLN3 CRACDL SLK NUMB SIGLEC16 TSPAN18 DHRS9 SULF2 B3GALT2 DOCK9 PARM1 ITGA4 FBLN7 PPTC7 MS4A1 BTLA PARP9 KLRB1 MORC2 ATP2B4 MLKL CXCR6 FRMPD3 ARID5B INPP4B MTSS1 EPHX2 RASSF5 LEF1 FANCA TRAFD1 HERC6 EMP1 GGT5 SWAP70 POGLUT1 HBD SCARF1 STN1 PPP4R1 IL12A WARS1 MED25 KCNH8 UBE2L6 SH3GLB1 JAML CPVL CD79A CERKL KARS1 PATJ CHCHD7 VPREB3 VCAN POLD3 IL1RAP TMEM131L CD274 CCR5 ECT2 SH2D1B JUND CLC PAK6 SORT1 NLRC5 NEO1 EMP3 OSBPL10 TBC1D31 SLC20A1 CAPN12 HIC2 TPGS2 KDM2A LGALS3BP IL11RA CAMTA1 NR3C2 VPS29 TMEM11 NOD2 LAMC1 PNOC HIPK2 PSME1 PTPN4 CYP2E1 TRIM21 IL15RA LDLRAP1 RGL4 INSIG1 FAM216A GPN3 DUSP22 C4BPA CASP1 LAG3 ACVR1 CD46 RSBN1 CAB39 SLC4A10 GALNT12 RAB11FIP5 MSRB2 TCF4 NCAM1 PLD1 BHLHE40 GALK1 SLC7A6 TNFRSF17 NUAK1 UCP2 BTN3A1 MCL1 VCPIP1 RALGDS ZDHHC1 TTC21A DPYD RHOB EPHA1 TCF3 CDCA7 ABCG1 RABGAP1L LGALS12 TCL1B POLB PSMB10 RALGPS2 DHRS3 SLC16A10 C1QB RNF144A PRAG1 DYSF FAM171A1 PSMB3 SLC6A20 CCDC85C CNTNAP3 TNFRSF14 MMP9 TAGLN2 LMCD1 LRRC34 KIF5C CXCR5 STAT1 TOP2A BTN3A3 AGK CCND2 IL2RB SPON1 PPIL2 MTMR10 RAP2A TRIM59 KCNJ15 SLAMF1 ANKRD55 TNFRSF25 IFT38 IL18R1 RCAN3 VPS9D1 ZNF683 KLF4 RIPK2 RASGEF1A EEIG2 AXIN2 SCHIP1 ANG TTC7A ODC1 JCHAIN TMX4 YDJC ZMIZ1 KLHL14 FCRLA SREBF1 CXCL9 YPEL1 MCTP1 DPYSL2 LMTK2 INPP1 GSAP MS4A7 CYP2S1 SRC SPATS2L RUBCNL SERPINE2 GPR65 ATP2B1 TREM1 DOCK10 LPCAT2 TGIF1 FAM241B WSB2 EBF1 ABCB1 FAM53B SOX8 GALC DPP4 PDCD1LG2 FCGR1A TCP11L2 AKR1C3 SLC12A6 ARHGEF40 GRPEL2 MAPRE3 CACNA1E ARK2C GPR160 TNFRSF13B NR4A2 TOX2 FBLN5 IQGAP2 ZEB2 CTSA IRF4 TAPBPL GRAMD1C TNFRSF13C PHACTR2 CALHM6 ITK TRAK1 CACNA1I BCL11B CD22 RBM47 PSME2 CRIP1 PARP3 GSDMD GADD45B GABARAPL1 SIGLEC6 TBC1D4 RRM2 SMPD3 ICAM2 GRB10 PRSS35 MYLIP ADAM28 TBC1D9 TAGAP PNPLA6 MTX1 BAIAP2 PCED1B NTN4 LY6E CARNS1 ZFHX3 RHOBTB3 CKB FUZ PLCG1 POC5 PACSIN2 RAB11A TXK AUTS2 RPGR BAIAP3 GZMH MCOLN3 RABAC1 PARP14 CCRL2 KLHL3 DSTN ELOVL4 PPM1F SESN1 SLC39A8 IQCN ISM1 CALHM2 PLAAT4 NHSL2 COCH MINDY1 IDS RBBP8 AGAP1 KRAS S100A10 RNF141 CUEDC1 ADAM23 TIPARP UBASH3A CD99 SERPING1 GBP5 FYCO1 OTOF NSMAF CYFIP2 PDLIM1 MS4A6A PMEPA1 LRIG1 SACM1L TIMM10 WIPI1 CFAP45 ZDHHC23 ARHGAP31 FCGR2B TMEM204 PRKCA HVCN1 HRK SEL1L3 DENND2D SELENBP1 TMEM43 COBLL1 YWHAQ TMEM106B TP53INP2 NAA25 RNGTT SLC29A1 TBC1D2B CCR1 RASGRF2 SERTAD2 LTBP3 WDFY2 LDB2 CR2 LRRFIP1 EHD1 ANTXR2 SPART SYNE2 IDO1 ANXA4 OXER1 CYB561 IPCEF1 EZR RAB20 UBE2E3 SGCE XRN1 OBSCN VSIG10 SQLE HKDC1 PHOSPHO1 WHRN UBE2A GIMAP5 COLQ EPSTI1 ZNF296 FAR2 EXOC6 DDIT4 F12 RIPOR2 LMNA PRSS23 FRAT1 WDR19 EFHC1 SYTL2 NELL2 TMEM71 APOL3 TIMMDC1 MAL BLNK NR1H3 LZTFL1 INKA2 LEPROTL1 MZB1 ACP5 CYP1B1 SFTPD CXCL10 TSPAN13 SH2B3 TM9SF4 RAPGEF2 ANXA1 TMEM51 NT5E RRP12 TCL1A PTPRK DYNC1LI1 GSN GBP2 IRAG1 PIGB TOP6BL SLC22A17 RELL1 TUBB6 SETBP1 CPPED1 BANK1 IL7R TRIM8 TEDC1 ACAD10 TMEM171 BATF2 UPP1 IRF8 TSPAN2 IL18BP OXNAD1 TRANK1 GUK1 TMEM200A LTK RGS2 CD80 GZMK AK5 SLC15A4 APBA2 COL19A1 CD8A AHNAK POLA2 MDFIC UBE2L3 STXBP5 LGALS1 PDE7B APOL2 GBP1 KDSR TMEM116 B4GALT4 ACTRT3 NUB1 PHETA1 TUBA1A LRRC2 HIPK3 GAS7 PDZK1IP1 IFI6 SUSD3 WWP1 LAMA5 PIK3R1 FYB1 DYRK1B MX1 ALDH2 NFKB1 RORC SECTM1 AGPAT4 LDHB ALPK1 CFH STAT4 GPR162 MAPK14 VPS37C CCR3 SYT17 PLEKHB1 IFNLR1 TESPA1 SNX2 CD58 APCDD1 MYBL1 TSC22D3 SRBD1 FOS ATF7IP IL12RB2 DHX34 JUN ICAM1 WEE1 DYNC2I2 BCL2 HS3ST1 S100A4 AIM2 MEF2C THBS3 BLK BCL11A PBXIP1 SAMD9L TCTN1 CD83 FCER2 P2RY14 JMJD1C CD55
Column: 10038_2020_888_MOESM6_ESM.xlsx-All-Unnamed_9
Caption: deleterious. We identified several significant highly tissue-specific eQTL effects (FDR < 0.05) (Supplementary Table **S6**)  Supplementary Table 6

Paper: PMC8144013
